Gene lists read by software from the paper's tables and supplementary files (Rummagene). Names were converted to human gene symbols, whatever the organism studied; row order is not kept.

Genes (153): POLR2I NDUFA1 MTA1 PSMC6 NDUFB4 DUSP14 ORC5 FASN ACTG1 DYRK1A ZYX ID1 ANAPC11 CRY1 MGAT1 HSPA5 RPL37 TNFRSF10B RPL24 RPL36A COL1A2 HSPB1 RPN1 GAK G6PD CALM2 PSMD2 VASP COX8A PGAM1 PSMB6 PSMD6 PYCR1 CFL1 CDIPT STAT1 EIF4EBP1 COX7B RPL30 FLOT2 NDUFS3 HAGH APRT PDHA1 NDUFA3 COX7A2L RPL39 ACTB PSMA5 NAGLU RPS15A PPP1CA UBE2C PPP5C ARSB NDUFB5 RUVBL2 PNMT STAT3 FASTK VDAC2 PSMA4 ENO1 MIOX CARS1 FBP1 NDUFS2 MYL6 MCCC2 COXFA4 GADD45B NFKBIA COX6B1 RANBP1 CD59 NME2 NDUFS8 UQCRQ RPL7 RPL38 GUK1 RAB13 SLC25A5 GRIN2C RPL13 CXCL3 TKT ALDOA SIRT7 RPL31 COX6C RPL18A ATP5MG CCND1 ATP5PF COX6A1 CHEK1 GNG12 RPS20 UQCR11 RPL35 DUT CD38 FLNA JUND NT5C ACADM NDUFAB1 PIGT ATP5F1D ARPC1B NME3 SERPINA1 RPLP2 RPL26L1 ELOB CTNNB1 JUN PFKP CAPN2 RPL17 CXCL8 PSMA7 MGAT4B CLDN4 PGK1 NDUFB6 RPL12 COX5B CALM1 NDUFB1 GAPDH WASL MYH9 CD47 TCIRG1 PGLS ATP5F1A PSMC5 UQCR10 MAP2K2 RELA ATP6V0B ALG12 ECI1 RPL37A RPS16 PSMC1 GANAB HEXB NDUFA11 RPS17 PCNA
Column: 1471-2407-7-181-S1.xls-366-367GenesMCF-7_ZR75-1-Unnamed_2
Caption: Individual annotation of 355 genes (of 366, MCF-7) and 355 genes (of 367, ZR75-**1**)  Additional file 1The data represents the distribution of individual genes and genes common to both breast cancer cell lines, MCF-7 and ZR75-1 in the major pathways  Click here for file

Genes (30): P4HB COX6B1 UQCR10 LMNA HSPB1 COX6C ECI1 CXCL3 CFL1 NDUFS3 GAPDH COXFA4 PGAM1 NUTF2 FASN NFKBIA UQCRQ RPS16 ARPC1B PSMA7 NDUFA3 PGK1 COX8A MVD NDUFA11 CCND1 PPP1CA ATP5F1D SUMO1 NME3
Column: 1471-2407-7-181-S1.xls-77Common_Genes-Unnamed_4

Genes (74): PFDN6 PGK1 NME3 SCAND1 PGAM1 P4HB SMARCD2 ATP5F1D STARD10 COX8A FASN HCFC1R1 MVD COX6C CYBA RHBDD2 RPS16 COX6B1 TCP1 TMEM106C UQCRQ PTMA COMMD7 SPDEF NDUFA11 ECI1 MCMBP ATP5F1E MRPL24 EIF1 LMNA COX14 ZBTB12 ATOX1 CFL1 LY6E NFKBIA ARPC1B ATP5MJ NUTF2 NDUFA3 UQCR10 CXCL3 NHP2 NDUFS3 PCBD2 ALKBH7 GAPDH PPT1 DPM3 CHCHD2 JOSD2 KRT7 KIFC2 DDT BUD31 PPDPF PSMA7 HERC5 SUMO1 CCND1 HIGD2A CEBPD COXFA4 GADD45GIP1 TMED3 KBTBD6 HSPB1 TRAPPC1 LSM4 PPP1CA MRPS34 SELENOH DCXR
Column: 1471-2407-7-181-S2.xls-Sheet1-Unnamed_3
Caption: good correlation. More genes were up-regulated (66) compared to the down-regulated (9) ones and **2**  Additional file 2The localization of common genes in the chromosomes for the breast cancer cell lines, MCF-7 and ZR75-1  Click here for file

Paper: PMC2148057
